Source: Rummagene, which extracts columns of genes from supplementary tables. Genes are given as human symbols even where the study used another organism, and not in the table's order.

Genes (1045): AADAT, ABAT, ABCB1, ABHD2, ACE, ACER3, ACR, ACSBG2, ACSL6, ADAD1, ADAM18, ADAM2, ADAM20, ADAM21, ADAM28, ADAM29, ADAM30, ADAMTS1, ADAMTS6, ADCY10, ADCY6, ADIG, AFAP1L1, AGGF1, AGO3, AGT, AK7, AKAP14, AKAP3, AKAP4, AKR1C3, AKT1, ALDH6A1, ALKBH7, AMH, AMHR2, AMOT, AMOTL2, ANGPT2, ANGPTL2, ANKRD36, ANKRD7, ANKS1B, ANTXR2, AP1G2, APAF1, APC, APCDD1, APOOL, ARHGAP29, ARHGDIA, ARID5B, ARIH2, ARL2BP, ARL3, ARTN, ASCC2, ASCL1, ASCL2, ASPM, ASRGL1, ASTL, ASZ1, ATF6, ATG7, ATP1A2, ATP1A4, ATP6AP1, ATP6V0A1, ATP9A, AVPR1A, B4GALNT1, BAX, BBS1, BBS2, BCAP31, BCL2, BCL2L10, BCL2L11, BCL2L2, BCL9, BCL9L, BCORL1, BHLHE40, BIK, BIN1, BMP15, BMP2, BMP4, BMP5, BMP7, BMPR1A, BMPR1B, BOC, BOLL, BRAF, BRDT, BSPH1, BUD13, C11orf68, C1RL, C2orf68, CABS1, CALCOCO1, CALR3, CAMK2B, CAMK2D, CAMK2N1, CAPN2, CAPZA3, CATSPER1, CATSPER2, CATSPER3, CATSPER4, CATSPERB, CATSPERD, CATSPERG, CATSPERZ, CBX2, CCDC125, CCDC3, CCDC30, CCDC50, CCDC80, CCDC92, CCIN, CCNG2, CCT6B, CD151, CD34, CDADC1, CDC25B, CDC73, CDH11, CDH2, CDK2, CDX2, CEBPB, CELF3, CELF4, CELSR2, CEP112, CEP128, CFAP126, CFTR, CGA, CHD3, CHD5, CHMP7, CIMAP1A, CIMIP2A, CIZ1, CLDN11, CLGN, CLSTN3, CNBD2, CNPPD1, CNPY4, CNR1, CNTFR, COL4A5, COL5A1, COL5A2, COLEC12, CPE, CPLANE1, CREB3L4, CREBBP, CREM, CRIPTO, CRISP1, CRTC2, CSAD, CST3, CTC1, CTDSP1, CTNNB1, CTR9, CTSF, CUEDC2, CUL4A, CXCL14, CYLC1, CYLC2, CYP11A1, CYP17A1, CYP26B1, CYTH2, DAB2, DAB2IP, DACH1, DACH2, DAGLA, DAGLB, DAP, DCT, DCTN3, DDO, DDRGK1, DDX4, DDX6, DEFB118, DHH, DICER1, DIS3L2, DLK1, DLL1, DMD, DMRT1, DMRT2, DMRT3, DMRTA1, DMRTA2, DMRTB1, DMRTC2, DMXL2, DNAH9, DNAJB1, DNAJB12, DNAJB2, DNAJC1, DNALI1, DOCK7, DPPA2, DPY19L2, DRD1, DRD5, DUOX2, DVL2, EDDM3A, EDNRA, EED, EEF1D, EFEMP2, EFNB1, EFS, EGLN2, EHD1, EIF2B4, EIF3F, EIF4E, EIF4EBP3, EIF4ENIF1, ELF5, ELSPBP1, EML1, ENC1, EOMES, EPAS1, EPB41L3, EPHA1, EPOP, EPS8, EQTN, ERCC1, EREG, ERF, ERV3-1, ESR1, ESRRB, ETV6, EVC, FABP9, FAM177A1, FAM193B, FAM204A, FAM217B, FAM50A, FAM9A, FAM9B, FAM9C, FANCC, FANK1, FBRS, FBXO10, FETUB, FGF10, FGF13, FGF2, FGF4, FGF7, FGF8, FGF9, FGFR1, FGFR2, FGFR3, FIGLA, FKBP6, FOXC1, FOXD3, FOXF2, FOXJ1, FOXJ2, FOXL2, FOXO1, FOXO3, FRS2, FSCN3, FSHB, FSHR, FSTL3, FUT4, FXYD6-FXYD2, FZD4, FZD7, FZD9, GAA, GAB2, GAL3ST1, GALNT10, GALNT11, GALNTL5, GAMT, GAPDHS, GATA1, GATA2, GATA3, GATA4, GATA6, GBA2, GBF1, GDF9, GGA1, GGN, GGT1, GIT1, GJA10, GLIPR1L1, GLRA1, GLRB, GNPTG, GNRH1, GOLGA3, GOLGA8A, GPATCH2, GPC3, GPR149, GPX4, GREB1, GREB1L, GRINA, GSN, GSTA4, GSTK1, GSTM5, GUK1, H1-10, H1-6, H1-7, H2AX, H2BC1, HAND2, HAUS5, HDAC6, HDIP1, HECA, HEG1, HES1, HES5, HEXIM1, HGSNAT, HHIP, HILPDA, HMGA2, HMGN2, HNF1B, HNF4A, HOOK3, HORMAD1, HOXA10, HOXA11, HOXA9, HOXD10, HOXD11, HOXD13, HOXD9, HSD17B3, HSF1, HSF2, HSF2BP, HSPBAP1, HTRA2, ICA1L, ICAM1, ID4, IER5, IFI6, IFT20, IFT38, IFT46, IFT54, IFT88, IGF2BP1, IGFBP3, IGFBP5, IKZF4, IL12B, IL1B, IL1R1, IMMP2L, INHA, INHBB, INSL3, INSL6, INSRR, INVS, IQCE, IRAG2, IRX5, ISY1, ISYNA1, ITPRID2, IZUMO1, IZUMO1R, JAG1, JAG2, JUND, KASH5, KAT6A, KATNAL1, KAZN, KCNA1, KCNMB3, KCNRG, KCNU1, KCTD12, KDM6B, KIAA0753, KIF16B, KIFAP3, KIRREL1, KIT, KITLG, KLF10, KLF17, KLF4, KLHL10, KLK14, KRCC1, LAMB2, LCN6, LDB1, LDB2, LEF1, LENG9, LEO1, LEP, LEPROT, LFNG, LGALS3BP, LGR5, LHB, LHCGR, LHX1, LHX8, LHX9, LIF, LIG4, LIMK2, LIN28A, LMNA, LMOD1, LNPEP, LNPK, LOC728392, LPAR1, LPIN1, LPIN2, LRP10, LRP5, LRRC27, LRRN3, LSM1, LUM, MAEL, MAFB, MAGI3, MAK, MAMLD1, MAN2A2, MAP1A, MAP7D1, MAPK10, MAPK8IP2, MARVELD1, MAS1, MAST2, MAVS, MBD1, MBD6, MBNL3, MBOAT2, MBOAT7, MECOM, MED10, MED12, MED14, MED15, MED17, MED21, MED24, MED27, MED28, MED30, MED7, MEI1, MEIG1, MERTK, METTL14, METTL3, MGST2, MICAL2, MINDY1, MKNK2, MLLT3, MLLT6, MMP13, MMP14, MMP24, MN1, MNT, MOB3A, MORC1, MOSPD3, MOV10, MOV10L1, MPRIP, MRNIP, MRPL33, MRTFA, MSH4, MST1, MST1R, MSX1, MTCL2, MTERF2, MTF2, MTFR1L, MTMR11, MTNR1A, MUL1, MVB12B, MXD4, MXRA8, MYCBPAP, MYDGF, MYOF, NAGK, NANOG, NANOS2, NANOS3, NCOA6, NDE1, NDN, NECTIN2, NES, NEURL1, NEUROD4, NEXN, NIPBL, NKAP, NLGN3, NLRP14, NLRP5, NME5, NME8, NOBOX, NODAL, NOG, NOS3, NOTCH1, NOTCH2, NOVA1, NPAP1, NPDC1, NPHP1, NPM2, NR0B1, NR2E1, NR2F2, NR5A1, NRSN2, NRXN3, NSD2, NT5C3B, NTRK1, NTRK2, NUBPL, NUDT17, NUMB, NUMBL, NUP210L, NUPR1, OAZ3, OCA2, ODF1, ODF2, ODF4, OGFRL1, OOEP, OR10J1, OR1D2, OR7C1, ORMDL2, OSBP2, OSR1, OTUD5, OVGP1, OXTR, P2RX1, PACRG, PACS1, PADI4, PAF1, PAFAH1B1, PAN2, PAX5, PAXX, PBX1, PBXIP1, PCDH10, PCDHGA1, PCDHGA11, PCDHGA12, PCDHGA2, PCDHGA3, PCDHGA6, PCDHGA7, PCDHGA8, PCDHGA9, PCDHGC3, PCDHGC4, PCDHGC5, PCM1, PCP4L1, PCSK4, PDE4DIP, PDGFRA, PDILT, PDLIM7, PFKFB3, PGAM2, PGAP2, PGR, PHC2, PHF10, PHF19, PHPT1, PI3, PI4KA, PIK3R3, PIKFYVE, PILRB, PIN1, PIP4P1, PITX2, PIWIL1, PIWIL2, PIWIL3, PIWIL4, PKD1, PKDCC, PKDREJ, PKIG, PLA2G2A, PLAGL1, PLCB1, PLCD4, PLCZ1, PLD6, PLEKHA4, PLEKHG2, PLGRKT, PLXNB2, POFUT3, POLR2A, POLR2B, POLR2C, POLR2D, POLR2E, POLR2F, POLR2G, POLR2H, POLR2I, POLR2J, POLR2K, POLR2L, POU4F2, POU5F1, PPARD, PPFIBP1, PPIL3, PPP1R12C, PRDM14, PRDM16, PRDM7, PRG4, PRH1, PRKACA, PRKACG, PRM1, PRM2, PRMT2, PRMT7, PROSER3, PROX1, PRRT2, PRRX1, PRSS21, PRSS37, PRXL2A, PRXL2B, PSENEN, PTCHD3, PTGDR, PTGS2, PXT1, PYGB, PYGO1, R3HCC1, RAB10, RAB11B, RAB4B, RACGAP1, RAD21L1, RAF1, RANBP3, RARA, RBP4, RBPJ, RDH10, REC8, REN, REPIN1, RGN, RHOBTB3, RHOXF1, RIF1, RNASEH2C, RNF151, RNF157, RNF17, RNF43, ROBO2, ROPN1B, ROR2, ROS1, RPL10L, RRP8, RTF1, RTL8C, RUFY2, RUFY3, RUNX1, RWDD2B, RXFP2, S100A13, SALL1, SALL4, SAMD15, SAMD4A, SART3, SCARA3, SCD5, SCMH1, SCRG1, SCT, SDCCAG8, SEMA5A, SEMA6D, SEMG2, SERPINA5, SERPINB1, SESN2, SETBP1, SETD1A, SETD4, SFRP1, SFRP2, SH3BGR, SHBG, SHH, SIDT2, SIRT2, SIX2, SIX5, SKI, SLC16A4, SLC22A16, SLC26A3, SLC26A8, SLC2A14, SLC39A13, SLC41A3, SLC48A1, SLC6A16, SLC6A4, SLC9A1, SLC9C1, SLIT3, SMAD2, SMAD4, SMC1A, SMC3, SMCP, SMG6, SMURF2, SNX1, SOAT1, SOHLH1, SOX17, SOX2, SOX3, SOX30, SOX4, SOX8, SOX9, SPA17, SPACA1, SPACA3, SPACA6, SPACA9, SPAG1, SPAG11B, SPAG4, SPAG6, SPAM1, SPATA16, SPATA17, SPATA19, SPATA2, SPATA22, SPATA24, SPATA25, SPATA31A3, SPATA31A6, SPATA31C1, SPATA31C2, SPATA31D1, SPATA31D4, SPATA31E1, SPATA32, SPATA6, SPATA9, SPATS2, SPEF2, SPEM1, SPESP1, SPHK1, SPI1, SPIN2B, SPINK2, SPMAP2, SPMIP6, SPO11, SPSB1, SPTBN4, SPTLC3, SRC, SRD5A2, SRGAP2, SRRT, SS18, SSBP3, SSH1, SSTR3, ST3GAL5, STAG2, STAR, STAT1, STAT3, STIM1, STK3, STRA6, STRA8, STX2, SUFU, SULF2, SUN5, SURF1, SURF2, SYCE3, SYCP1, SYCP2, SYNGR1, TAC1, TADA3, TAF7L, TBATA, TBC1D10B, TBCA, TBL1X, TBL2, TBX3, TBXT, TCF21, TCF25, TCF7L1, TCF7L2, TCL1A, TCP11, TCTA, TCTN1, TDRD1, TDRD12, TDRD6, TDRD7, TDRD9, TEAD3, TENT5A, TESC, TESK1, TESK2, TET1, TEX11, TEX19, TEX264, TFAP2C, TFPI, TGFB1, THBS3, THRA, THTPA, TMEM106C, TMEM132C, TMEM14A, TMEM184B, TMEM254, TMEM88, TMEM9, TMUB2, TNFAIP1, TNFRSF1A, TNP1, TNP2, TOLLIP, TOMM34, TOX2, TP53RK, TP63, TPBG, TPGS1, TPT1, TRAF7, TRIM36, TRIM41, TRIM71, TRIM8, TRIOBP, TSKU, TSNAXIP1, TSPAN14, TSPY4, TSPYL5, TSSK1B, TSSK2, TSSK6, TTC23, TTC28, TTC3, TTLL3, TUBD1, TUT4, TXNDC2, TXNDC8, UBAC2, UBE2E2, UFD1, UMODL1, UNC119, UNC5C, UNK, URM1, USF2, USP11, VANGL2, VCX, VEGFB, VPS45, VPS72, VTI1A, WBP1L, WBP2NL, WDR45, WDR54, WDR83OS, WDTC1, WEE2, WIPF1, WIZ, WLS, WNT1, WNT10B, WNT2B, WNT3, WNT3A, WNT4, WNT5A, WNT7A, WNT7B, WNT9B, WT1, WWC3, XPA, YAP1, ZAN, ZBTB16, ZBTB4, ZBTB40, ZFHX4, ZFP36L2, ZFPM2, ZFYVE16, ZGLP1, ZHX2, ZIC3, ZMIZ2, ZMYND15, ZNF135, ZNF177, ZNF189, ZNF354B, ZNF358, ZNF362, ZNF445, ZNF521, ZNF541, ZNF559-ZNF177, ZNF585B, ZNF618, ZNF662, ZNF692, ZNF704, ZNF736, ZNF76, ZNRF3, ZP1, ZP2, ZP3, ZP4, ZPBP, ZPBP2, ZSCAN10, ZSWIM8, ZXDA
Column: mmc4.xlsx-Sheet1-Unnamed_2
Caption: and 926 transcripts that were highly expressed in the CD90+ cells from this study (**Table S3**)  Table S3. List of Transcripts for Heatmaps and Violin Analyses

Genes (174): ACVR1, ACVR2A, ACVR2B, AFP, AMER2, AMH, ARC, AXIN1, BMP4, BMP7, BMPR2, BMX, BPTF, BTK, CDC73, CDH2, CHRD, CITED2, COL11A1, COL12A1, COL4A2, COL6A1, COL7A1, COL8A1, CRB2, CTDNEP1, CTR9, DAND5, DLL3, DUSP1, DUSP2, DUSP4, DUSP5, EDA, EDA2R, ELF5, EPHA2, ETV2, EXT2, EYA2, FGFR1, FGFR2, FN1, FOXA2, FOXC1, FOXC2, FOXF1, FOXH1, GATA4, GATA6, GDF11, GRHL3, HAND1, HCK, HES7, HHEX, HNF1B, HOXA11, HOXC11, HSBP1, HTT, IKZF1, IKZF3, IRX3, ITGA2, ITGA3, ITGA4, ITGA5, ITGA6, ITGA7, ITGA8, ITGAM, ITGAV, ITGB1, ITGB2, ITGB3, ITGB4, ITGB5, JAK2, KDM6A, KDM6B, KIF16B, KLF4, KRT6B, LAMA3, LAMB1, LAMB3, LAMC1, LEF1, LEO1, LHX2, MACF1, MATK, MEOX1, MESD, MESP1, MEST, MIXL1, MMP14, MMP15, MMP2, MMP8, MMP9, NANOG, NES, NKX2-1, NOTCH1, NR4A3, NUP133, ONECUT1, OSR1, OTX2, OVOL1, PAF1, PALB2, PAX2, PAX6, PAX9, POFUT2, POU4F1, POU5F1, PPP2CA, PRKACA, PRKAR1A, PTHLH, RPL38, RTF1, SCX, SECTM1, SETD2, SIX2, SMAD1, SMO, SMURF1, SNAI1, SOX17, SOX2, SOX7, SRF, STX2, TAL1, TBX1, TBX3, TBX6, TBXT, TCF15, TCF7L1, TEAD2, TGFB1, TIE1, TLX2, TNNT2, TNRC6C, TP63, TRIM15, TSPY1, TSPY2, TSPY3, TSPY4, TSPY8, TWSG1, TXNRD1, VAX2, VEGFA, VPS52, VTN, WLS, WNT3, WNT3A, WNT8A, YAP1, ZBTB17, ZBTB7B, ZFPM2
Column: mmc5.xlsx-Three_germ_layers-Name
Caption: the development of ectoderm (45 transcripts), mesoderm (227 transcripts), and endoderm (109 transcripts), respectively (**Table S4**)  Table S4. List of 381 Transcripts Included in Three Germ Layer Analyses and Their FPKM from RNA-Seq

Paper: PMC5830957
